Paper: PMC11502683
Source: Rummagene, which extracts columns of genes from supplementary tables. Genes are given as human symbols even where the study used another organism, and not in the table's order.

Column: 41598_2024_76509_MOESM1_ESM.docx-3-ABCA4
Genes (24): AIPL1, BBS10, C1QTNF5, CDHR1, CLRN1, CTSD, EMC1, GNAT2, HARS1, IMPDH1, KIAA1549, MERTK, NMNAT1, OFD1, PDE6C, PITPNM3, PRPF31, RBP4, RHO, RPE65, SCAPER, SNRNP200, TTC8, USH2A

Column: 41598_2024_76509_MOESM1_ESM.docx-3-ABHD12
Genes (24): ALMS1, BBS12, CEP164, CFAP418, CNGA1, CWC27, ENSA, GNPTG, HGSNAT, IMPG1, KIZ, MFRP, NPHP1, OPA1, PDE6G, PLA2G5, PRPF4, RD3, RIMS1, RPGR, SCLT1, SPATA7, TTLL5, VPS13B

Column: 41598_2024_76509_MOESM1_ESM.docx-3-ADAM9
Genes (23): ALPK1, BBS2, CA4, CEP290, CNGA3, CYP4V2, EXOSC2, GPR179, HK1, IMPG2, KLHL7, MKKS, NPHP3, OPA3, PDE6H, POC5, PRPF6, RDH11, RLBP1, SDCCAG8, SPP2, TTPA, WDPCP

Column: 41598_2024_76509_MOESM1_ESM.docx-3-ADGRA3
Genes (24): ARHGEF18, BBS4, CABP4, CERKL, CNGB1, DHDDS, EYS, GRK1, HKDC1, INPP5E, LAMP2, MKS1, NPHP4, OTX2, PEX1, POMGNT1, PRPF8, RDH12, ROM1, RPGRIP1, SEMA4A, TIMP3, TUB, WDR19

Column: 41598_2024_76509_MOESM1_ESM.docx-3-ADGRV1
Genes (24): ARL2BP, BBS5, CACNA1F, CFAP410, CNGB3, DHX38, FAM161A, GRM6, IDH3A, INVS, LCA5, MVK, NR2E3, PCARE, PEX2, PRCD, PRPH2, RDH5, RP1, RPGRIP1L, SLC19A2, TOPORS, TULP1, WFS1

Column: 41598_2024_76509_MOESM1_ESM.docx-3-ADIPOR1
Genes (24): ARL3, BBS7, CACNA2D4, CHM, CNNM4, DYNC2H1, FLVCR1, GUCA1A, IDH3B, IQCB1, LRAT, MYO7A, NRL, PCDH15, PEX26, PRKCG, RAB28, REEP6, RP1L1, RS1, SLC24A1, TRIM32, UNC119, WHRN

Column: 41598_2024_76509_MOESM1_ESM.docx-3-AGBL5
Genes (24): ARL6, BBS9, CC2D2A, CIB2, CRB1, EFEMP1, FSCN2, GUCA1B, IFT140, KCNJ13, LZTFL1, NEK2, NYX, PDE6A, PEX7, PROM1, RAX2, RGR, RP2, SAG, SLC4A3, TRNT1, USH1C, ZNF408

Column: 41598_2024_76509_MOESM1_ESM.docx-3-AHI1
Genes (24): BBS1, BEST1, CDH23, CLN3, CRX, ELOVL4, GNAT1, GUCY2D, IFT172, KCNV2, MAK, NEUROD1, OAT, PDE6B, PHYH, PRPF3, RBP3, RGS9, RP9, SAMD11, SLC7A14, TRPM1, USH1G, ZNF513
